Paper: PMC11152037
Gene lists read by software from the paper's tables and supplementary files (Rummagene). Names were converted to human gene symbols, whatever the organism studied; row order is not kept.

Column: crc-24-0047-s10.xlsx-Suppl_Table_S6-Unnamed_26
Genes (310): CA9 BABAM1 TSC1 TRIM28 SLC1A5 WEE1 IDO1 PDGFRB BAX SFRP1 PREX1 SLC16A3 DPP4 TUFM FASN JAG1 RICTOR ESRRA CDKN1B CCNE1 NOTCH3 VHL XBP1 NF2 SMAD3 SLFN11 KIT RBM15 MAPK8 MFN2 PHGDH PMS2 TRIM25 MAPK7 PDK1 MTOR CDKN2A ACTB PAICS EPHA2 WWTR1 PLCG1 ENO1 ZAP70 IRF1 PARG MS4A1 UBAC1 CD276 YAP1 EEF2K VTCN1 H2AX TFRC GLUD1 DDB1 ACVRL1 GLI1 RRM2 ESR1 CD4 HIF1A MYC VAV1 IRS2 CDH3 DUSP4 STMN1 COG3 FOXO3 TNFRSF4 EIF4E COX4I1 ABL1 PTPN12 CDKN1A RPS6KA1 NAPSA HSPA9 ERBB3 PEA15 HK2 VASP S100A4 MSH2 PYGB RPA2 GSK3B CCND1 RBBP8 BID STING1 ARHGAP45 RRM1 BAD PTPN11 MIF STAT5A RIPK1 LDHA LYN RAF1 AKT1S1 PRKAA2 AURKA XRCC1 CHEK2 PRKAR1A BCL2 ARID1A CHD1L HSBP1 IRS1 PHLPP1 GYS1 EIF4G1 ULK1 MECOM ERBB2 PARP1 RIPK3 GLI3 SDHA NRG1 NFE2L2 HSPA1A MLANA AXL SMAD1 PAX8 BECN1 TFAM GLS ACSL1 DDR1 JAK2 BRD4 ATG4B TNFRSF12A MMP2 YBX1 EIF2AK3 MCL1 MKNK1 MAP2K1 LAD1 MYH11 AURKB HLA-DRA RPS6 DNMT1 GZMB AKT1 PTEN PDHA1 XIAP INSR AKT2 CDC6 RPTOR MSH6 TP53 FRS2 CD44 ATR PMEL KAT2A YWHAZ ZEB1 CD38 MYH9 ERCC5 FOXM1 IGFBP2 TRIP13 SOX2 BCL2L1 ERCC4 MFN1 CAV1 NR2F2 SOX17 JUN PDCD1 ELK1 IGF1R POLG CSK ARAF RAD51 GRB7 CDH1 CDH2 HES1 ASNS SOD2 FN1 PDPK1 RAD50 GCLC COL6A1 E2F1 RAD23A YES1 RPS6KB1 SRC PKMYT1 AMBRA1 AR PKM SGK3 CASP7 MAPK9 PLK1 LIG4 ENO2 LRP6 CDC25C MITF TIGAR BBC3 ATG7 WIPI1 PAK1 MET MDM2 PARK7 CD274 PXN MLKL BRAF ACSS2 NDRG1 EGFR ATG5 SGK1 HUWE1 IL6 PTCH1 CREB1 HSPD1 DUSP6 CCNB1 SMAD4 PIK3CA ATP5PD TSC2 HNRNPK CHEK1 PRKCD ATRX EIF4EBP1 ATM PRC1 FGF2 DAPK2 G6PD MMP14 DNM1L CDK1 EEF2 GJA1 TYRO3 MSI2 SHC1 YWHAB HK1 BCL2L11 BIRC3 PGR MRAP GCLM TP53BP1 NDUFB4 ATG3 UVRAG GAB2 WIPI2 PLCG2 NKX2-1 LCK STAT3 CIITA POU5F1 CTNNB1 PTK2 RB1 PDCD4 CDT1 MAP2K2 PAX6 RAB25 BAK1 FABP5 CASP3 PTK2B PTGS2 KDR RELA NOTCH1 GATA6 CLDN7 PRKCA ACLY INPP4B DVL3 ETS1 PAK4 CANX BCL2A1
